Source: Rummagene, which extracts columns of genes from supplementary tables. Genes are given as human symbols even where the study used another organism, and not in the table's order.

Genes (20): CCR3, CDK5R1, CNR1, COL5A2, EHD1, ERVMER34-1, FAM117B, FETUB, GFI1, GTF3C6, HAPLN3, ID3, KRR1, KRT31, LPAR3, PIH1D1, RNF19B, TMEM106B, TRIM56, ZNF830
Column: 41540_2019_90_MOESM4_ESM.xlsx-CRC_GeneSets-Unnamed_329
Caption: of the data, the clusters of co-expression (subsequently referred to as modules, Supplemental Table **2**)  Supplemental Table 2

Genes (21): CCR4, CDK15, CNRIP1, COL5A3, EI24, ESPN, FAM120B, FATE1, FEZF2, HAVCR2, HLA-DRB3, ID4, IP6K3, KRT71, LARP4, LRRC3, PIN1, RNF141, TMEM116, TRRAP, ZNHIT3
Column: 41540_2019_90_MOESM4_ESM.xlsx-CRC_GeneSets-Unnamed_330
Caption: of the data, the clusters of co-expression (subsequently referred to as modules, Supplemental Table **2**)  Supplemental Table 2

Genes (21): CCR9, CDKL2, CNTN3, COL6A1, EID2, ESRRG, FBLL1, FGB, FUBP3, GJB3, HCAR3, HLA-DRB4, IFNLR1, IFT56, KRT81, LCLAT1, LRRC4, PIP5K1C, RNF220, TIMCC, TMEM120A
Column: 41540_2019_90_MOESM4_ESM.xlsx-CRC_GeneSets-Unnamed_331
Caption: of the data, the clusters of co-expression (subsequently referred to as modules, Supplemental Table **2**)  Supplemental Table 2

Genes (20): CCT8L2, CDKL5, CNTN4, COL6A2, EIF1AD, ETNK1, FAM161A, FBP2, FGF3, GJB5, HBB, HCK, IFT52, ISLR2, KRTDAP, LCT, LRRC10B, PITPNM1, POLR1F, RORC
Column: 41540_2019_90_MOESM4_ESM.xlsx-CRC_GeneSets-Unnamed_332
Caption: of the data, the clusters of co-expression (subsequently referred to as modules, Supplemental Table **2**)  Supplemental Table 2

Genes (21): CD1A, CDON, CNTNAP1, COL6A3, ETS2, FAM168B, FGF4, GABRE, GJC2, HBD, HCLS1, HLA-DRB5, IHH, ISY1-RAB43, L3MBTL1, LDAH, LRRC25, PITX1, RPA2, TMEM139, TYW1
Column: 41540_2019_90_MOESM4_ESM.xlsx-CRC_GeneSets-Unnamed_333
Caption: of the data, the clusters of co-expression (subsequently referred to as modules, Supplemental Table **2**)  Supplemental Table 2

Genes (19): CD1B, CDSN, COL1A1, COL7A1, EIF3F, ETV4, FAM169A, FBXO2, FGF8, GALNT11, GLYR1, HBG1, HCST, IL2RG, IZUMO4, PKN1, RPAP2, TMEM176A, UBE2D4
Column: 41540_2019_90_MOESM4_ESM.xlsx-CRC_GeneSets-Unnamed_334
Caption: of the data, the clusters of co-expression (subsequently referred to as modules, Supplemental Table **2**)  Supplemental Table 2

Genes (18): CD5, CDYL2, COL1A2, COL8A1, EIF3G, EVA1A, FBXO4, GCA, GMDS, HHEX, IL17RB, JMJD7, LALBA, LIPT1, PLD6, RPF1, TMEM176B, UBE2H
Column: 41540_2019_90_MOESM4_ESM.xlsx-CRC_GeneSets-Unnamed_335
Caption: of the data, the clusters of co-expression (subsequently referred to as modules, Supplemental Table **2**)  Supplemental Table 2

Genes (22): CD5L, CEACAM3, COL3A1, COL8A2, EIF3K, EXPH5, FBXO24, FGF17, GCC2, GMPR, HDLBP, HIVEP3, HMOX1, IL22RA1, KANK3, LLPH, LRRC38, PLEC, RPS6KA1, TASOR2, TMEM209, UBE3C
Column: 41540_2019_90_MOESM4_ESM.xlsx-CRC_GeneSets-Unnamed_336
Caption: of the data, the clusters of co-expression (subsequently referred to as modules, Supplemental Table **2**)  Supplemental Table 2

Genes (23): CD22, CEACAM4, COL4A1, COL9A1, EIF3M, F2RL1, FANCD2, FBXO44, FGF20, GCFC2, GNA11, HEATR5A, HK3, HS3ST2, IL23R, KCNC4, LCN1, LMNB1, LRRC61, PLEKHM1, RSBN1, TMEM243, UMAD1
Column: 41540_2019_90_MOESM4_ESM.xlsx-CRC_GeneSets-Unnamed_337
Caption: of the data, the clusters of co-expression (subsequently referred to as modules, Supplemental Table **2**)  Supplemental Table 2

Genes (21): CD40, CEACAM8, COL10A1, COL4A2, EIF4E2, F10, FAR2, FCER1A, FGFR1OP2, GDAP2, GNA14, HEPACAM2, HLA-DMA, HS3ST3B1, INPP5J, KCNF1, LDB1, LRRCC1, PLXNB2, TMEM248, URGCP
Column: 41540_2019_90_MOESM4_ESM.xlsx-CRC_GeneSets-Unnamed_338
Caption: of the data, the clusters of co-expression (subsequently referred to as modules, Supplemental Table **2**)  Supplemental Table 2

Genes (20): CD80, CEACAM19, COL11A1, COL4A5, EIF4G1, FABP1, FASTKD1, FCF1, FKBPL, GNAI1, HES2, HLA-DMB, HSD11B1, IRAK2, KCNG2, LDB3, LRRTM4, PNKP, RTCA, TMEM270
Column: 41540_2019_90_MOESM4_ESM.xlsx-CRC_GeneSets-Unnamed_339
Caption: of the data, the clusters of co-expression (subsequently referred to as modules, Supplemental Table **2**)  Supplemental Table 2

Genes (19): CD200R1, COL12A1, COL5A1, ELAVL1, FABP6, FASTKD2, FCHO1, GHRHR, GNAQ, HGD, HLA-DOA, HTRA4, ITCH, KCNH3, LENG9, LYSMD1, PNPLA6, TMUB1, USP42
Column: 41540_2019_90_MOESM4_ESM.xlsx-CRC_GeneSets-Unnamed_340
Caption: of the data, the clusters of co-expression (subsequently referred to as modules, Supplemental Table **2**)  Supplemental Table 2

Genes (22): CD207, CENPT, COL14A1, COL5A2, ELL, FAM3B, FBXL14, FETUB, GIMAP2, GNE, HIP1R, HLA-DPA1, HVCN1, ITGA2, KCNH4, LGI4, LRCH3, MADCAM1, POLD1, SASS6, TNPO3, VAMP8
Column: 41540_2019_90_MOESM4_ESM.xlsx-CRC_GeneSets-Unnamed_341
Caption: of the data, the clusters of co-expression (subsequently referred to as modules, Supplemental Table **2**)  Supplemental Table 2

Genes (22): CD300LG, CENPVL1, COL15A1, COL5A3, ELMO3, FAM3D, FBXL15, FEZF2, GKAP1, GNG5, HK2, HLA-DPB1, ICAM1, ITGA9, KCNJ9, LHB, LRIG2, MAGEB2, POLR2E, SCP2, TNRC18, VKORC1L1
Column: 41540_2019_90_MOESM4_ESM.xlsx-CRC_GeneSets-Unnamed_342
Caption: of the data, the clusters of co-expression (subsequently referred to as modules, Supplemental Table **2**)  Supplemental Table 2

Genes (19): CDC20B, CER1, COL16A1, COL6A1, ELOB, FAM13A, FBXO5, FGB, GNPTAB, HLA-DQA1, ICAM2, IYD, KCNK3, LHCGR, LRIT1, MAGIX, POLR2I, SDF4, VOPP1
Column: 41540_2019_90_MOESM4_ESM.xlsx-CRC_GeneSets-Unnamed_343
Caption: of the data, the clusters of co-expression (subsequently referred to as modules, Supplemental Table **2**)  Supplemental Table 2

Genes (18): CDH8, CETN1, COL18A1, COL6A2, ELOF1, FBXO21, FGF3, GOLGB1, HLA-DQA2, ICAM3, JARID2, KCNN1, LIME1, LRPPRC, POLRMT, SDHB, TRIM24, VPS41
Column: 41540_2019_90_MOESM4_ESM.xlsx-CRC_GeneSets-Unnamed_344
Caption: of the data, the clusters of co-expression (subsequently referred to as modules, Supplemental Table **2**)  Supplemental Table 2

Genes (21): CDH9, CETP, COL21A1, COL6A3, ELP4, FBXO45, FGF4, GOLM1, HLA-DQB1, HOXD1, ICOS, KANK1, KCNQ2, LRRC20, LRRC37A2, MAP10, POP4, SACK1D, SEC13, TRIM50, VPS50
Column: 41540_2019_90_MOESM4_ESM.xlsx-CRC_GeneSets-Unnamed_345
Caption: of the data, the clusters of co-expression (subsequently referred to as modules, Supplemental Table **2**)  Supplemental Table 2

Genes (19): CDH10, CFAP46, COL22A1, COL7A1, FCER2, FGF8, GOLGA4, GPA33, HPGD, IFI16, KCNAB3, KDM8, LRATD1, LTBR, MAT1A, PORCN, SELENOF, TRIM56, WIPI2
Column: 41540_2019_90_MOESM4_ESM.xlsx-CRC_GeneSets-Unnamed_346
Caption: of the data, the clusters of co-expression (subsequently referred to as modules, Supplemental Table **2**)  Supplemental Table 2

Genes (18): CDH16, CFAP47, COL24A1, COL8A1, EME1, GOLGA6A, GPAT3, HLA-DQB2, HS3ST1, IFI30, KCNK5, KEL, LRRC39, LTV1, PPAN, SERINC2, TRRAP, XYLB
Column: 41540_2019_90_MOESM4_ESM.xlsx-CRC_GeneSets-Unnamed_347
Caption: of the data, the clusters of co-expression (subsequently referred to as modules, Supplemental Table **2**)  Supplemental Table 2

Genes (22): CDH20, CFAP54, COL8A2, COLEC12, EMID1, FGD6, FGF17, GOLGA6L9, GPR37, HLA-DRA, HSD17B2, IFNGR1, IFT56, KCNMB3, KIAA0319, LRRC40, LYPD6, MCF2L, OTULINL, PPP1R9B, SF3A3, YKT6
Column: 41540_2019_90_MOESM4_ESM.xlsx-CRC_GeneSets-Unnamed_348
Caption: of the data, the clusters of co-expression (subsequently referred to as modules, Supplemental Table **2**)  Supplemental Table 2

Genes (21): CDH22, CFAP74, COL9A1, COMP, EML3, FAM110C, FGF20, FGF22, GOLGA8A, GPR153, HLA-DRB1, HSD17B11, IGFL2, KCNMB4, KIAA1328, LRRC69, LYPD6B, POLR1F, PPP2R1A, SFN, YWHAG
Column: 41540_2019_90_MOESM4_ESM.xlsx-CRC_GeneSets-Unnamed_349
Caption: of the data, the clusters of co-expression (subsequently referred to as modules, Supplemental Table **2**)  Supplemental Table 2

Genes (20): CDK5R1, CEP43, COL10A1, COPS8, EMSY, FAM135A, FGFR1OP2, FLYWCH2, GPRC5A, GREP1, HSPA2, IGFLR1, KCNQ1, KIAA1614, LRRFIP1, M6PR, MEI1, PPP5C, SH3BGRL3, TYW1
Column: 41540_2019_90_MOESM4_ESM.xlsx-CRC_GeneSets-Unnamed_350
Caption: of the data, the clusters of co-expression (subsequently referred to as modules, Supplemental Table **2**)  Supplemental Table 2

Genes (20): CDK15, CFAP157, COL11A1, COPZ2, ENHO, FAM171A1, FKBPL, FNDC11, GOLGA8B, GPRIN2, HLA-DRB3, HYAL1, IGSF6, KHDRBS3, LSMEM1, MAGOHB, MEP1B, PRDX2, UBE2D4, ZC3HAV1L
Column: 41540_2019_90_MOESM4_ESM.xlsx-CRC_GeneSets-Unnamed_351
Caption: of the data, the clusters of co-expression (subsequently referred to as modules, Supplemental Table **2**)  Supplemental Table 2

Genes (19): CDKL2, CFHR5, COL12A1, CORIN, ENKD1, FAM184B, FKBP4, FOLH1, GRAMD1B, HLA-DRB4, IER5, IKZF1, LUC7L, MAIP1, METTL27, PRKACA, SIKE1, UBE2H, ZC3HC1
Column: 41540_2019_90_MOESM4_ESM.xlsx-CRC_GeneSets-Unnamed_352
Caption: of the data, the clusters of co-expression (subsequently referred to as modules, Supplemental Table **2**)  Supplemental Table 2

Genes (18): CDKL5, COL13A1, CORO1C, ENO3, ENTREP2, FKBP5, GOLGA8G, GRAMD1C, IFT140, IKZF2, KHK, KIF2B, LUC7L3, MAPK8, PRKD2, SLC9A1, UBE3C, ZDHHC4
Column: 41540_2019_90_MOESM4_ESM.xlsx-CRC_GeneSets-Unnamed_353
Caption: of the data, the clusters of co-expression (subsequently referred to as modules, Supplemental Table **2**)  Supplemental Table 2

Genes (20): CDON, CHAD, COL14A1, CORO2B, ENPP1, FOXD4, GARRE1, GOLGA8N, GRAMD4, HLA-DRB5, IGSF9, IKZF3, KIF13A, MAPK14, MID2, MIMS2, PRMT1, SLC10A7, UMAD1, ZFAND2A
Column: 41540_2019_90_MOESM4_ESM.xlsx-CRC_GeneSets-Unnamed_354
Caption: of the data, the clusters of co-expression (subsequently referred to as modules, Supplemental Table **2**)  Supplemental Table 2

Genes (18): CDSN, CHADL, COL15A1, COX7A1, EP400, FOXO6, GON4L, GRHL3, IL1A, IL1R2, KIF3B, MAGEB1, MAPKAPK5, PRPF31, PRXL2A, SLC16A1, URGCP, ZKSCAN1
Column: 41540_2019_90_MOESM4_ESM.xlsx-CRC_GeneSets-Unnamed_355
Caption: of the data, the clusters of co-expression (subsequently referred to as modules, Supplemental Table **2**)  Supplemental Table 2

Genes (17): CDYL2, CHIA, COL16A1, FMNL2, FOXP2, GOPC, GSDMB, IGSF9B, IL1B, IL7, KIF19, KIF25, LPAR3, MAK, PRR14, SLC25A33, ZKSCAN5
Column: 41540_2019_90_MOESM4_ESM.xlsx-CRC_GeneSets-Unnamed_356
Caption: of the data, the clusters of co-expression (subsequently referred to as modules, Supplemental Table **2**)  Supplemental Table 2

Genes (20): CEACAM3, CEP20, CHODL, COL18A1, CPE, EPHA5, FAM217B, FRAS1, GP6, GSKIP, HMOX1, IL18, IL1RN, KIR2DS4, LRRC3, MMP26, PRRG2, SLC30A7, USP42, ZMIZ2
Column: 41540_2019_90_MOESM4_ESM.xlsx-CRC_GeneSets-Unnamed_357
Caption: of the data, the clusters of co-expression (subsequently referred to as modules, Supplemental Table **2**)  Supplemental Table 2

Genes (21): CEACAM4, CHRM2, COL21A1, CPED1, EPN1, FAM222A, FOXB1, GPATCH2L, GSTA1, HS3ST2, IL23A, IL2RA, KLF15, KLF7, LRRC4, MAMDC4, MORC1, PSD4, SLC35E2B, VAMP8, ZNF3
Column: 41540_2019_90_MOESM4_ESM.xlsx-CRC_GeneSets-Unnamed_358
Caption: of the data, the clusters of co-expression (subsequently referred to as modules, Supplemental Table **2**)  Supplemental Table 2

Genes (22): CEACAM8, CHRM5, CMKLR2, COL22A1, CPNE8, EPOP, FAR1, FOXM1, FSCN2, GSTA2, HS3ST3B1, IL27RA, IL2RB, KLHL14, KLHL3, LRRC10B, MAML1, MASTL, PSENEN, SLC44A5, VKORC1L1, ZNF12
Column: 41540_2019_90_MOESM4_ESM.xlsx-CRC_GeneSets-Unnamed_359
Caption: of the data, the clusters of co-expression (subsequently referred to as modules, Supplemental Table **2**)  Supplemental Table 2

Genes (21): CEACAM19, CHRNA1, COL24A1, CPQ, ERCC1, FAT1, FOXN2, FSD1, GPR22, GSTA4, HSD11B1, IL4I1, INPP1, KLHL29, KLK14, LRRC25, MBD5, MPP4, PSMC4, VOPP1, ZNF212
Column: 41540_2019_90_MOESM4_ESM.xlsx-CRC_GeneSets-Unnamed_360
Caption: of the data, the clusters of co-expression (subsequently referred to as modules, Supplemental Table **2**)  Supplemental Table 2

Genes (21): CHRNA9, COLEC12, CPXM1, ERF, FCGRT, FRAT1, FTCD, GPR155, GTF3C6, HTRA4, IL6, INPP4B, KLK15, KNG1, MAN2C1, MCM6, MRGPRX1, PSMD8, SNIP1, VPS41, ZNF277
Column: 41540_2019_90_MOESM4_ESM.xlsx-CRC_GeneSets-Unnamed_361
Caption: of the data, the clusters of co-expression (subsequently referred to as modules, Supplemental Table **2**)  Supplemental Table 2

Genes (20): CENPT, CHRND, COMP, CPXM2, ESRP2, FLYWCH2, FRAT2, FXYD7, GRAMD2B, GUK1, HVCN1, IL6R, INSM1, KRCC1, MAP3K2, MCM10, MROH2B, SNX7, VPS50, ZNF282
Column: 41540_2019_90_MOESM4_ESM.xlsx-CRC_GeneSets-Unnamed_362
Caption: of the data, the clusters of co-expression (subsequently referred to as modules, Supplemental Table **2**)  Supplemental Table 2

Genes (23): CENPVL1, CHRNE, COPS8, CPZ, ESRRA, FGD4, FNDC8, FRS2, FZR1, ICAM1, IL7R, INSR, KREMEN1, KRT12, LOC400499, LRRC38, MAP3K4, MCMBP, MTMR7, PTDSS2, SORT1, WIPI2, ZNF394
Column: 41540_2019_90_MOESM4_ESM.xlsx-CRC_GeneSets-Unnamed_363
Caption: of the data, the clusters of co-expression (subsequently referred to as modules, Supplemental Table **2**)  Supplemental Table 2

Genes (22): CEP162, CHST4, COPZ2, ETFB, FGF18, FNDC11, FUCA2, GADL1, GSAP, ICAM2, IL10RA, INSRR, KREMEN2, KRT15, LRRC61, MAP3K14, MCRS1, MUC15, PTOV1, SOX13, XYLB, ZNF398
Column: 41540_2019_90_MOESM4_ESM.xlsx-CRC_GeneSets-Unnamed_364
Caption: of the data, the clusters of co-expression (subsequently referred to as modules, Supplemental Table **2**)  Supplemental Table 2

Genes (24): CER1, CHST9, CORIN, CRABP2, EVPL, FGF19, FOLH1, FXR1, GALNT9, GSTA3, HBB, ICAM3, IL11, IQGAP2, KRT20, KRT24, LRRCC1, MAPK8IP3, MDC1, MUSK, PTPA, SPEN, YKT6, ZNF746
Column: 41540_2019_90_MOESM4_ESM.xlsx-CRC_GeneSets-Unnamed_365
Caption: of the data, the clusters of co-expression (subsequently referred to as modules, Supplemental Table **2**)  Supplemental Table 2

Genes (22): CETN1, CHST10, CORO1C, CREB5, EWSR1, FGFR3, G3BP2, GALR2, GTF2H1, HBD, ICOS, IL12B, ISL1, KRT23, KRT31, LRRTM4, MDH1, MYBL1, PTRHD1, SPR, YWHAG, ZNF775
Column: 41540_2019_90_MOESM4_ESM.xlsx-CRC_GeneSets-Unnamed_366
Caption: of the data, the clusters of co-expression (subsequently referred to as modules, Supplemental Table **2**)  Supplemental Table 2

Genes (22): CETP, CHTF8, CORO2B, CREG2, EXOSC5, FGFR4, FOXD4, GABPA, GAP43, GTF2H3, HBG1, IFI16, IL12RB1, ITLN1, KRT40, KRT71, LYSMD1, MAU2, MDN1, MYF6, QTRT1, SRM
Column: 41540_2019_90_MOESM4_ESM.xlsx-CRC_GeneSets-Unnamed_367
Caption: of the data, the clusters of co-expression (subsequently referred to as modules, Supplemental Table **2**)  Supplemental Table 2

Genes (19): CFAP46, CIB4, COX7A1, CRIP2, EXOSC6, FGFRL1, FOXO6, GADD45A, IFI30, IL12RB2, JAG1, KRT81, LARGE2, MADCAM1, MYH7, R3HDM4, SRRM1, ZC3HAV1L, ZNF786
Column: 41540_2019_90_MOESM4_ESM.xlsx-CRC_GeneSets-Unnamed_368
Caption: of the data, the clusters of co-expression (subsequently referred to as modules, Supplemental Table **2**)  Supplemental Table 2

Genes (22): CFAP47, CIDEA, CRISPLD1, EXT2, FGGY, FOXP2, GART, GATA2, HDLBP, IFNGR1, IL13RA2, KCNJ3, KRTAP4-7, LDLRAD3, MAGEB2, MDM4, METAP2, MYL1, RAB1B, SRSF4, ZC3HC1, ZNHIT1
Column: 41540_2019_90_MOESM4_ESM.xlsx-CRC_GeneSets-Unnamed_369
Caption: of the data, the clusters of co-expression (subsequently referred to as modules, Supplemental Table **2**)  Supplemental Table 2

Genes (23): CFAP54, CIDEB, CPE, CRISPLD2, F12, FHDC1, FRAS1, GAS2L3, GTPBP6, HEATR5A, IGFL2, IL15, KCNJ16, KRTDAP, LEAP2, MAGIX, METTL1, METTL3, MYL2, RAB3D, SSU72, ZDHHC4, ZNRF2
Column: 41540_2019_90_MOESM4_ESM.xlsx-CRC_GeneSets-Unnamed_370
Caption: of the data, the clusters of co-expression (subsequently referred to as modules, Supplemental Table **2**)  Supplemental Table 2

Genes (22): CFAP74, CISH, CPED1, CRYAB, FADD, FHOD3, GATA5, GATC, GTSE1, HEPACAM2, IGFLR1, IL18BP, KCNK1, L3MBTL1, LEFTY1, METTL5, MYL5, RAB11B, SLC60A2, STAM2, ZFAND2A, ZP3
Column: 41540_2019_90_MOESM4_ESM.xlsx-CRC_GeneSets-Unnamed_371
Caption: of the data, the clusters of co-expression (subsequently referred to as modules, Supplemental Table **2**)  Supplemental Table 2

Genes (20): CLASRP, CPNE8, CSDC2, FAHD1, FITM2, FSCN2, GBX2, GCN1, HES2, IGSF6, IL18R1, KCNK6, LEMD3, LOC730098, MAP10, METTL21A, MFSD11, MYLK3, RAB25, ZKSCAN1
Column: 41540_2019_90_MOESM4_ESM.xlsx-CRC_GeneSets-Unnamed_372
Caption: of the data, the clusters of co-expression (subsequently referred to as modules, Supplemental Table **2**)  Supplemental Table 2

Genes (21): CFAP157, CLC, CPQ, CSGALNACT1, FSD1, GCNT7, GCSH, HEXA, IKZF1, IL18RAP, KCTD1, LALBA, LGR5, MAT1A, MFF, MGA, MYO3A, RAD23A, STPG1, ZKSCAN5, ZPBP2
Column: 41540_2019_90_MOESM4_ESM.xlsx-CRC_GeneSets-Unnamed_373
Caption: of the data, the clusters of co-expression (subsequently referred to as modules, Supplemental Table **2**)  Supplemental Table 2

Genes (19): CFHR5, CLCA2, CPXM1, CSGALNACT2, FAM32A, FMO5, FTCD, GDF11, HGD, IKZF2, IL21R, KCTD15, MFN1, MGAT5, MYO16, RANBP3, STX12, ZMIZ2, ZSCAN21
Column: 41540_2019_90_MOESM4_ESM.xlsx-CRC_GeneSets-Unnamed_374
Caption: of the data, the clusters of co-expression (subsequently referred to as modules, Supplemental Table **2**)  Supplemental Table 2

Genes (20): CLCF1, CPXM2, CSPG4, FOCAD, FUZ, GARIN5A, GDI2, HACE1, HID1, IKZF3, IL22RA2, KDELR3, LCN1, LIN7A, MCF2L, MYOZ3, RASSF7, SLC61A1, STXBP3, ZNF3
Column: 41540_2019_90_MOESM4_ESM.xlsx-CRC_GeneSets-Unnamed_375
Caption: of the data, the clusters of co-expression (subsequently referred to as modules, Supplemental Table **2**)  Supplemental Table 2

Genes (22): ANKRD40CL, CHAD, CLDN10, CPZ, CSRNP2, FOXD2, FXYD7, GARIN1B, GEMIN6, GH2, HAUS2, HIP1R, IL1A, IL24, KIAA0040, LDB1, MYPN, OGA, RAVER1, SLC67A2, SYF2, ZNF12
Column: 41540_2019_90_MOESM4_ESM.xlsx-CRC_GeneSets-Unnamed_376
Caption: of the data, the clusters of co-expression (subsequently referred to as modules, Supplemental Table **2**)  Supplemental Table 2

Genes (19): CHADL, CLDN16, CRACD, CSRP1, FAM76B, FOXO3, FZR1, GEN1, GHRH, HK2, IL1B, IL26, LDB3, MEI1, MICAL1, MYRFL, RBM14, TAF12, ZNF41
Column: 41540_2019_90_MOESM4_ESM.xlsx-CRC_GeneSets-Unnamed_377
Caption: of the data, the clusters of co-expression (subsequently referred to as modules, Supplemental Table **2**)  Supplemental Table 2

Genes (19): CHIA, CLDN17, CRABP2, CSRP2, ELAPOR1, FAM86B1, GADL1, GFM2, GHSR, IL1RN, INPP4A, LENG9, MEP1B, MGST1, MIDN, NBPF4, RBM33, TANK, ZNF212
Column: 41540_2019_90_MOESM4_ESM.xlsx-CRC_GeneSets-Unnamed_378
Caption: of the data, the clusters of co-expression (subsequently referred to as modules, Supplemental Table **2**)  Supplemental Table 2

Genes (19): CHODL, CLDN19, CREB5, CST1, GALNT9, GHITM, GJD4, HERC4, HMGN3, IL2RA, IPCEF1, LGI4, METTL27, MINDY1, MINPP1, NEB, RBM42, TARDBP, ZNF277
Column: 41540_2019_90_MOESM4_ESM.xlsx-CRC_GeneSets-Unnamed_379
Caption: of the data, the clusters of co-expression (subsequently referred to as modules, Supplemental Table **2**)  Supplemental Table 2

Genes (18): CHRM2, CLEC1A, CREG2, CST2, FAM89B, FOXQ1, GALR2, GIGYF2, GLRA1, HIGD1A, IL2RB, IRAK3, KLC4, LHB, NKAIN2, RCE1, TBC1D8, ZNF282
Column: 41540_2019_90_MOESM4_ESM.xlsx-CRC_GeneSets-Unnamed_380
Caption: of the data, the clusters of co-expression (subsequently referred to as modules, Supplemental Table **2**)  Supplemental Table 2

Genes (20): CHRM5, CLEC1B, CRIP2, CST4, FREM2, GAP43, GK, GLYATL2, HIPK2, HOXD1, IL4I1, IRF5, KLF4, LHCGR, MID2, NKX2-1, RDH13, TCEANC2, TMEM8B, ZNF394
Column: 41540_2019_90_MOESM4_ESM.xlsx-CRC_GeneSets-Unnamed_381
Caption: of the data, the clusters of co-expression (subsequently referred to as modules, Supplemental Table **2**)  Supplemental Table 2

Genes (18): CCN2, CHRNA1, CIAO2B, CLEC3A, CRISP3, GAPDHS, GK3, GNB1L, HIPK3, HPCAL1, IL6, ISCU, KLHL32, LIME1, NKX3-1, RELA, TCTN1, ZNF398
Column: 41540_2019_90_MOESM4_ESM.xlsx-CRC_GeneSets-Unnamed_382
Caption: of the data, the clusters of co-expression (subsequently referred to as modules, Supplemental Table **2**)  Supplemental Table 2

Genes (17): CHRNA9, CLEC4F, CRISPLD1, CTHRC1, FRYL, GNG8, H2AC17, HPGD, IGSF9B, IL6R, ISG20, KLK1, NLRP10, RELB, TECPR1, TSLIG3C, ZNF746
Column: 41540_2019_90_MOESM4_ESM.xlsx-CRC_GeneSets-Unnamed_383
Caption: of the data, the clusters of co-expression (subsequently referred to as modules, Supplemental Table **2**)  Supplemental Table 2

Genes (18): CHRND, CLEC4G, CRISPLD2, CTIF, FTL, GATA2, GLO1, GNGT1, HS3ST1, IL7R, ITGA4, KLK6, MMP26, NME5, RETREG2, SIRAL1, TESK2, ZNF775
Column: 41540_2019_90_MOESM4_ESM.xlsx-CRC_GeneSets-Unnamed_384
Caption: of the data, the clusters of co-expression (subsequently referred to as modules, Supplemental Table **2**)  Supplemental Table 2

Genes (17): ANTKMT, CHRNE, CLEC4M, CRTAP, CTNNA3, FXYD3, GLRX3, GNL1, HSD17B2, IL10RA, ITGAL, KLK7, MITD1, NNAT, REX1BD, THRAP3, ZNF875
Column: 41540_2019_90_MOESM4_ESM.xlsx-CRC_GeneSets-Unnamed_385
Caption: of the data, the clusters of co-expression (subsequently referred to as modules, Supplemental Table **2**)  Supplemental Table 2

Genes (20): CHST4, CLGN, CRYAB, CTSF, FYB2, GATA5, GLS2, GNRH2, HNRNPA1, HSD17B11, IL11, ITGAM, KLK8, MKI67, MORC1, NPB, PSME3IP1, RFXANK, TINAGL1, ZNF786
Column: 41540_2019_90_MOESM4_ESM.xlsx-CRC_GeneSets-Unnamed_386
Caption: of the data, the clusters of co-expression (subsequently referred to as modules, Supplemental Table **2**)  Supplemental Table 2

Genes (18): CHST9, CLRN1, CSDC2, CTSK, FAM216A, FZD5, GBX2, GLUD1, HSPA2, IL12B, ITGAX, KLK10, LLGL2, MLEC, NPHP1, RHEBL1, TM2D1, ZNF800
Column: 41540_2019_90_MOESM4_ESM.xlsx-CRC_GeneSets-Unnamed_387
Caption: of the data, the clusters of co-expression (subsequently referred to as modules, Supplemental Table **2**)  Supplemental Table 2

Genes (20): CHST10, CLSTN1, CSGALNACT1, CXCL12, FAM234A, GABRA2, GCNT7, GLUD2, GOLGA6L6, GREP1, HYAL1, IL12RB1, ITGB2, KLK11, MLF2, MORN5, NPHS2, RHOG, TM2D2, ZNHIT1
Column: 41540_2019_90_MOESM4_ESM.xlsx-CRC_GeneSets-Unnamed_388
Caption: of the data, the clusters of co-expression (subsequently referred to as modules, Supplemental Table **2**)  Supplemental Table 2

Genes (19): CHTF8, CLUL1, CSGALNACT2, CXCL14, FANCA, GAD1, GMCL1, GOLGA8M, HNRNPA3, IER5, IL12RB2, ITGB7, KLK12, MMAB, MPP4, NPTXR, RNASEH2A, TMCO4, ZNRF2
Column: 41540_2019_90_MOESM4_ESM.xlsx-CRC_GeneSets-Unnamed_389
Caption: of the data, the clusters of co-expression (subsequently referred to as modules, Supplemental Table **2**)  Supplemental Table 2

Genes (18): CIB4, CMTM5, CSPG4, DIPK2B, FARSA, GALNT3, GPC3, HNRNPH1, IFI27L2, IL13RA2, ITK, KRT6A, MMADHC, MRGPRX1, NRG2, RNF126, TMED5, ZP3
Column: 41540_2019_90_MOESM4_ESM.xlsx-CRC_GeneSets-Unnamed_390
Caption: of the data, the clusters of co-expression (subsequently referred to as modules, Supplemental Table **2**)  Supplemental Table 2

Genes (18): CIDEA, CMYA5, CSRNP2, CYB5R3, FAU, GALNT4, GH2, GMNN, GPER1, IFT140, IL15, ITM2A, KRT6B, MIS18BP1, MMS19, MROH2B, NSG2, TMEM9B
Column: 41540_2019_90_MOESM4_ESM.xlsx-CRC_GeneSets-Unnamed_391
Caption: of the data, the clusters of co-expression (subsequently referred to as modules, Supplemental Table **2**)  Supplemental Table 2

Genes (19): CIDEB, CNDP1, CSRP1, CYBRD1, FBL, GHRH, GNB1, GPIHBP1, HOOK3, IGSF9, IL18BP, JAK3, MKLN1, MMS22L, MTMR7, NTN1, RPL18, TMEM50A, ZPBP2
Column: 41540_2019_90_MOESM4_ESM.xlsx-CRC_GeneSets-Unnamed_392
Caption: of the data, the clusters of co-expression (subsequently referred to as modules, Supplemental Table **2**)  Supplemental Table 2

Genes (21): CNGB3, CSRP2, CYGB, FBLIM1, GALNT6, GHSR, GNL3L, GPR20, HP1BP3, IL18R1, IL1R2, JAML, KRT8, LPIN3, MLH1, MNS1, MUC15, NTSR1, RPL18A, TMEM52, ZSCAN21
Column: 41540_2019_90_MOESM4_ESM.xlsx-CRC_GeneSets-Unnamed_393
Caption: of the data, the clusters of co-expression (subsequently referred to as modules, Supplemental Table **2**)  Supplemental Table 2

Genes (19): CISH, CNMD, CST1, CYP1B1, FBRS, GAS2, GIPC3, GOLPH3, GPR26, HS2ST1, IL18RAP, IL7, KCNA3, LRCH4, MLLT10, MUSK, OAZ3, RPL28, TMEM53
Column: 41540_2019_90_MOESM4_ESM.xlsx-CRC_GeneSets-Unnamed_394
Caption: of the data, the clusters of co-expression (subsequently referred to as modules, Supplemental Table **2**)  Supplemental Table 2

Genes (19): CLASP1, CNNM1, CST2, CYP7B1, FBRSL1, GATD1, GJD4, GOLT1B, GPR37L1, IL18, IL21R, KCND3, KRT17, LRFN3, MLXIPL, MPHOSPH9, MYBL1, RPL36, TMEM59
Column: 41540_2019_90_MOESM4_ESM.xlsx-CRC_GeneSets-Unnamed_395
Caption: of the data, the clusters of co-expression (subsequently referred to as modules, Supplemental Table **2**)  Supplemental Table 2

Genes (21): CCN1, CLASRP, CNNM3, CST4, FBXL8, GCG, GLRA1, GPAM, GPT, HSPBAP1, IL22RA2, IL23A, KCNH1, KRT18, LRP3, MOG, MPHOSPH10, MYF6, ODAPH, RPS5, TMEM125
Column: 41540_2019_90_MOESM4_ESM.xlsx-CRC_GeneSets-Unnamed_396
Caption: of the data, the clusters of co-expression (subsequently referred to as modules, Supplemental Table **2**)  Supplemental Table 2

Genes (21): CCN2, CIMAP1A, CLC, CNR2, CYS1, FBXL12, GDPD5, GLYATL2, GPATCH11, GRAMD2A, H2AP, IL24, IL27RA, KCNJ5, KRT19, LRRC56, MON2, MPIG6B, MYH7, RPS6KA4, TMEM150B
Column: 41540_2019_90_MOESM4_ESM.xlsx-CRC_GeneSets-Unnamed_397
Caption: of the data, the clusters of co-expression (subsequently referred to as modules, Supplemental Table **2**)  Supplemental Table 2

Genes (21): CCNP, CLCA2, CTHRC1, CYTH3, FBXL19, GET4, GNB1L, GPC5, GRAP, IBTK, IL26, INPP1, KCNJ10, KRT80, LRRC71, MORF4L2, MRPL30, MYL1, ODF4, RPS6KL1, TMEM167B
Column: 41540_2019_90_MOESM4_ESM.xlsx-CRC_GeneSets-Unnamed_398
Caption: of the data, the clusters of co-expression (subsequently referred to as modules, Supplemental Table **2**)  Supplemental Table 2

Genes (18): CLCC1, CTIF, CYTL1, FBXO31, GNB3, GPD2, GREB1, IL31RA, INPP4B, KCNJ15, KRTAP1-5, LRRC74A, MRPL33, MSANTD2, MYL2, OLFM2, RPS9, TMEM222
Column: 41540_2019_90_MOESM4_ESM.xlsx-CRC_GeneSets-Unnamed_399
Caption: of the data, the clusters of co-expression (subsequently referred to as modules, Supplemental Table **2**)  Supplemental Table 2

Genes (20): CLCF1, CNTLN, CTNNA3, FBXO46, GFPT1, GNG8, GPN1, GRIA2, INPP4A, INSM1, KCNN3, KRTAP5-9, LMAN1L, LRRK1, MRPL35, MSS51, MYL5, OOEP, RRAS, TMEM234
Column: 41540_2019_90_MOESM4_ESM.xlsx-CRC_GeneSets-Unnamed_400
Caption: of the data, the clusters of co-expression (subsequently referred to as modules, Supplemental Table **2**)  Supplemental Table 2

Genes (20): CLCNKB, CNTNAP4, CTSF, CYYR1, FBXW4, GGH, GNGT1, GPN3, GRIK1, IFRD1, INSR, IPCEF1, KIAA1549L, KSR2, LRRN4, MRPL42, MTMR3, MYLK3, OR2B6, RSL1D1
Column: 41540_2019_90_MOESM4_ESM.xlsx-CRC_GeneSets-Unnamed_401
Caption: of the data, the clusters of co-expression (subsequently referred to as modules, Supplemental Table **2**)  Supplemental Table 2

Genes (21): CLDN10, COL4A6, CTSK, DAAM2, FBXW9, GGT7, GNL1, GRIK2, IFT80, INSRR, IRAK3, KLHDC7B, L1TD1, LRMDA, LTB4R2, MRPL43, MTMR9, MYO3A, OR2H2, RUVBL2, TNFSF10
Column: 41540_2019_90_MOESM4_ESM.xlsx-CRC_GeneSets-Unnamed_402
Caption: of the data, the clusters of co-expression (subsequently referred to as modules, Supplemental Table **2**)  Supplemental Table 2

Genes (21): CLDN16, COL6A6, CXCL12, DAB2, FCN3, GGTLC1, GNRH2, GPRIN3, GRIN2C, IFT81, IQGAP2, IRF5, KLHL6, LAMA1, LRP4, LTK, MRPL51, MYO16, OR4D2, SAE1, TOE1
Column: 41540_2019_90_MOESM4_ESM.xlsx-CRC_GeneSets-Unnamed_403
Caption: of the data, the clusters of co-expression (subsequently referred to as modules, Supplemental Table **2**)  Supplemental Table 2

Genes (17): CLDN17, COL9A2, CXCL14, DACT1, FDX1, GRB14, IKZF5, ISCU, ISL1, KLRB1, LAMA3, LRP11, LY6D, MYOZ3, PAK3, SAFB, TPRG1L
Column: 41540_2019_90_MOESM4_ESM.xlsx-CRC_GeneSets-Unnamed_404
Caption: of the data, the clusters of co-expression (subsequently referred to as modules, Supplemental Table **2**)  Supplemental Table 2

Genes (23): CLDN19, COL23A1, DACT3, DIPK2B, FDX2, GID8, GOLGA6L6, GSC2, GSTO1, IL4, ISG20, ITLN1, KLRC1, LAMB3, LOC400499, LRRC2, LYPD1, MRPS5, MXI1, MYPN, PAMR1, SAMD1, TRABD
Column: 41540_2019_90_MOESM4_ESM.xlsx-CRC_GeneSets-Unnamed_405
Caption: of the data, the clusters of co-expression (subsequently referred to as modules, Supplemental Table **2**)  Supplemental Table 2

Genes (20): CLDND2, COL25A1, CYB5R3, DAZL, FDXACB1, GLCE, GOLGA8M, GSG1, GSTO2, ITGA4, ITPR3, LAMC2, LRRC19, MAP3K10, MRPS9, MYO6, MYRFL, PAPOLB, SARS2, TRAPPC3
Column: 41540_2019_90_MOESM4_ESM.xlsx-CRC_GeneSets-Unnamed_406
Caption: of the data, the clusters of co-expression (subsequently referred to as modules, Supplemental Table **2**)  Supplemental Table 2

Genes (21): CLEC1A, COLEC10, CYBRD1, DBN1, FEM1A, GLS, GPC3, GTF2H5, GTSF1L, INO80D, ITGAL, JAG1, KLRC3, LCN2, LRRC31, MRPS16, MZF1, NBPF4, PAX6, SBNO2, TRIM33
Column: 41540_2019_90_MOESM4_ESM.xlsx-CRC_GeneSets-Unnamed_407
Caption: of the data, the clusters of co-expression (subsequently referred to as modules, Supplemental Table **2**)  Supplemental Table 2

Genes (22): CLEC1B, COLEC11, CYGB, DCBLD1, FEN1, GMEB2, GPER1, GTF2I, GYPE, INPP5B, ITGAM, JOSD1, KLRC4, LDHD, LRRC36, MAPK8IP2, MRPS35, NANOG, NEB, PAX9, SCAF1, TRIM47
Column: 41540_2019_90_MOESM4_ESM.xlsx-CRC_GeneSets-Unnamed_408
Caption: of the data, the clusters of co-expression (subsequently referred to as modules, Supplemental Table **2**)  Supplemental Table 2

Paper: PMC6459838 (part 26 of 35)
